Paper: PMC12996196
Source: Rummagene, which extracts columns of genes from supplementary tables. Genes are given as human symbols even where the study used another organism, and not in the table's order.

Column: Supplementary_file_1.xlsx-Sheet1-Ctype
Genes (7): C3, C6, C9, C5, C4A, C2, C7
